Source: Rummagene, which extracts columns of genes from supplementary tables. Genes are given as human symbols even where the study used another organism, and not in the table's order.

Genes (10): CACNA2D4, CD2, CD4, CD5, CD6, CNOT9, GUCY2D, MFRP, PDE6H, RD3
Column: mmc1.docx-0-Sample_name

Paper: PMC11536002
